Paper: PMC7202592
Source: Rummagene, which extracts columns of genes from supplementary tables. Genes are given as human symbols even where the study used another organism, and not in the table's order.

Column: pone.0231999.s007.xlsx-liver-Gene
Caption: Fig 3A, **S4 Table**  Alterations enriched by site of metastasis relative to local disease (primary tumors and local recurrences).Corrected p-values were calculated by permuting the tissue of samples 1000 times. Results for the 9 most common biopsy sites are shown, for alterations that occurred at least ten times at the metastatic site.(XLSX)  Click here for additional data file
Genes (48): XPO1 PTEN CARD11 CRKL JAK3 FGF3 BRCA1 MEF2B GRIN2A TOP1 PIK3R2 CCND1 APCDD1 NBN CDH1 FGF14 FGF19 PIK3C2G EPHB1 IKZF1 KEAP1 CTCF CDKN1B BTG1 PARP1 TSC2 CDC73 RB1 TSC1 TP53 FGF10 AURKA INHBA NTRK1 FGFR1 NFKBIA AKT3 NKX2-1 ZNF703 ADGRA2 PRSS8 ESR1 CCN6 PALB2 ERBB4 FGF4 NSD1 RICTOR

Column: pone.0231999.s007.xlsx-lymph_node-Gene
Genes (48): CD79B KIT SPOP AURKA SOX2 BARD1 ZNF217 KMT2D PIK3R2 KDM5A CCND3 GNAS JAK1 CD79A KEAP1 PDGFRA ADGRA2 SMAD4 ASXL1 TET2 CTCF EZH2 FGFR4 BRAF CDK6 NOTCH3 SMARCA4 STAG2 ZNF703 NFE2L2 PAX5 XPO1 PRKDC TP53 RPTOR MAP2K4 RUNX1T1 AKT3 RICTOR FGFR1 APCDD1 ARFRP1 JAK2 NBN CDKN1B CBL ALOX12B ESR1

Column: pone.0231999.s007.xlsx-lung-Gene
Genes (47): EPHA5 ESR1 NBN CDKN2B RAD51C BCL6 IDH2 GNA13 JAK1 ZNF217 CASP8 KRAS MED12 IKZF1 RNF43 KLHL6 ATM ZNF703 LRP1B FGF10 MYC GATA3 RARA PRKDC ASXL1 CDKN2A DDR2 MCL1 CDH1 STK11 MYCL PBRM1 PDGFRA EGFR JUN KAT6A MAP3K13 IRS2 KMT2A BLM KEAP1 CDK4 FGFR1 EPHB1 AXL KDM6A CDK12

Column: pone.0231999.s007.xlsx-skin-Gene
Genes (47): FGFR1 NSD1 RUNX1T1 DIS3 CDKN2A JAK3 NF1 IKBKE CBFB ERBB2 DDR2 MYC PARP4 IGF1R BAP1 AKT1 PRSS8 FGFR3 RUNX1 MAP3K1 KDM5C RAD52 SMARCA4 HGF TET2 TBX3 CDH1 CCND3 EZH2 DNMT3A GATA3 PALB2 NOTCH1 STAG2 PRKDC ARID1A STK11 ESR1 JAK2 JAK1 ALK CTCF NBN ABL1 APC PIK3C3 NOTCH2

Column: pone.0231999.s007.xlsx-bone-Gene
Genes (48): ZNF217 RNF43 NKX2-1 RAD51C TOP1 MAP2K4 KRAS EPHB1 BAP1 ARFRP1 CDK12 TRRAP NTRK1 KAT6A TSC2 MUTYH ESR1 PALB2 MYC GRIN2A ZNF703 CBFB ADGRA2 DNMT3A TSHR PTPN11 CD79B AURKA PBRM1 PARP4 MDM4 GNAS CTCF RICTOR IKZF1 MTOR RUNX1T1 MCL1 STK11 PIK3CA NOTCH1 TP53 CUL4B BRCA2 FGFR1 FANCA ATM ERBB2

Column: pone.0231999.s007.xlsx-soft_tissue-Gene
Genes (46): NBN BCL6 MDM4 AKT3 MYC CD79B PRKDC ADGRA2 JAK2 KDM5C RNF43 CDKN2A MAP3K1 EPHA5 ESR1 NF2 PALB2 CDKN2B IKBKE KLHL6 CRBN KIT RPTOR CDH1 TIPARP NTRK1 WT1 ZNF703 CTCF PTEN AR FANCD2 TOP1 TET2 CCN6 PRDM1 ARFRP1 FGFR4 FGFR3 IKZF1 VHL RUNX1T1 BRIP1 TSC1 DDR2 NSD1

Column: pone.0231999.s007.xlsx-chest_wall-Gene
Genes (45): MAP2K4 DNMT3A JAK1 FLT4 NOTCH2 KAT6A TP53 BRAF FGFR1 EPHB1 NTRK1 PIK3C2G FANCG MAP3K1 FGF10 ESR1 NOTCH1 CDKN2B CEBPA BRCA1 CDKN2A MYC EGFR BCOR ABL1 PRKDC TRRAP ATRX CHEK2 ADGRA2 NBN RUNX1T1 SMO BRIP1 RICTOR ZNF703 KEAP1 KDM5A APC IL7R NF1 HGF WT1 TET2 AURKA

Column: pone.0231999.s007.xlsx-brain-Gene
Genes (47): KAT6A AR FANCD2 CCND1 BAP1 SPOP PIK3R1 RB1 KDM6A ADGRA2 PTEN FGF19 MYC AKT3 BRIP1 DDR2 RAD51C FANCI NCOR1 FGF3 GRIN2A PRKDC FGF4 ASXL1 NOTCH1 ARID2 BRCA1 RUNX1T1 DOT1L TRRAP IGF1R MTOR ESR1 JAK1 BRCA2 PRKAR1A NTRK1 TP53 CDK12 NBN ARFRP1 GNAS PARP1 KMT2D ZNF217 GATA3 PIK3CA

Column: pone.0231999.s007.xlsx-pleura-Gene
Genes (38): FGFR1 ATR FGF3 MYC AMER1 FGF4 ADGRA2 MCL1 ERBB2 TP53 CDH1 TRRAP MDM2 CCND1 CBFB MAP3K1 ZNF703 NBN SMARCA4 ESR1 NOTCH1 PTEN PIK3CA FAT3 NF1 KAT6A GATA3 GNAS SPEN RUNX1T1 FGF19 ARID1A LRP1B BRCA2 KMT2D BRCA1 PRKDC MED12

Column: pone.0231999.s011.xlsx-T7_Panel-Entire_coding_sequence
Caption: **S8 Table**  (XLSX)  Click here for additional data file
Genes (393): BARD1 VEGFA PTPRD ASXL1 PMS2 KMT2D HLA-A PIK3C3 MYCL JAK2 TYRO3 NSD1 RB1 WT1 CHD2 GLI1 REL MEF2B BACH1 MSH2 STAT4 PRSS1 GNAQ FANCA SMAD3 GEN1 GNAS BCL2L1 PIK3R2 FGF12 CDKN1B IGF2R CREBBP CDK8 ROS1 LRP6 NOTCH3 IKZF1 CCND2 FOXL2 BRCA2 RUNX1 PHLPP2 INPP4B TNF BLM KDM6A MYCN HSP90AA1 BCL2 MKNK1 FLT3 CIC CDKN2B PRKCI SMARCD1 ABL1 FGF19 MDM4 MST1R CHD4 ZNF703 RBM10 CRBN BCL2A1 FANCG FANCM EPHA3 SOX10 NUP93 POLE TIPARP EZH2 NOTCH4 PTPN11 ERCC4 RAC1 INSR FRS2 CUL4B SETD2 MPL FAS ARID1B ABRAXAS1 EPHB1 HRAS JAK1 GSK3B NOTCH1 HSD3B1 PTCH2 RAD54L TSHR CYLD ERRFI1 MKNK2 QKI DAXX GRM3 FANCD2 MCL1 SF3B1 EPHB4 IL7R AKT1 MDM2 CDC73 KLHL6 TERT RET NRAS NCOR1 MYC INHBA MUTYH FBXW7 PRKAR1A KMT2C IKBKE FGF6 TSC1 TEK FGF10 MAP3K13 SPTA1 SMARCA4 PNRC1 ARFRP1 EPHA5 SOCS1 PDCD1LG2 SRC PIK3C2B ABL2 CCND1 FGFR1 SDHD PLCG2 DDR1 BRIP1 LZTR1 MAGI2 NTRK2 ACVR1B BCOR CHEK1 IRF4 RAD51 SH2B3 EGFR NFE2L2 FGFR4 H3-3A GATA4 SMARCB1 PTCH1 TNFAIP3 PIK3CA RICTOR LMO1 PARP3 TOP1 RAD51D NPM1 MAP3K1 JUN GABRA6 PAK3 AKT2 BCL6 TP53BP1 HLA-C GNA13 EPHA7 RAF1 AMER1 FANCI FUBP1 GATA3 TNKS2 SDHB POLD1 RPA1 LRP1B SNCAIP ERBB4 ERBB2 HNF1A MAP2K2 FAT3 LYN KDM5C CDH2 CHEK2 TRRAP TET2 ERG XPO1 APCDD1 RAD52 TENT5C CDKN1A ERBB3 TP53 PARP2 CD274 ZNF217 RARA SLIT2 HGF KRAS FGF3 BTK TBX3 IDH1 BCORL1 PPARG KDR NTRK3 SPEN RUNX1T1 DIS3 AXL MITF ZBTB2 CDKN2C FGFR3 BTG1 BMPR1A CBFB GID4 CD79B PPP2R1A MET CTCF MYD88 FGFR2 ATR APC ADGRA2 U2AF1 KEAP1 CDH1 CTNNB1 BRD4 DICER1 NF2 STK11 ATRX ATM CDK4 RPTOR MED12 BRAF FGF23 DNMT3A MEN1 KDM5A BAP1 RAD50 AURKB KEL PAK5 BCL2L2 MSH6 FH GATA6 PDGFRA PAX5 IRS2 GATA1 EPHB6 CASP8 STAG2 MLH1 FANCC AKT3 CHUK CDK6 XRCC3 AR PTEN NOTCH2 FOXP1 TSC2 CRKL GREM1 GNA11 CD79A PARP1 IDH2 CDKN2A CBL CUL3 CEBPA CRLF2 FANCE FANCL CARD11 PARP4 CDK12 VHL NUDT1 MAP2K1 SMAD2 GATA2 HOXB13 TOP2A PREX2 PBRM1 NBN DDR2 FLCN CTNNA1 LTK ARID2 SOX2 RNF43 CDH20 DOT1L SDHC JAK3 PRKN SMO AXIN1 FGF14 STAT3 NF1 KMT2A TGFBR2 CCNE1 FANCF CUL4A PDK1 KAT6A TNFRSF14 CDH5 EP300 FGF4 PIK3R1 KIT SYK ARID1A ESR1 PRDM1 FAT1 EPHA6 PALB2 NTRK1 GRIN2A MRE11 IGF2 ARAF PDGFRB HLA-B CCND3 TNKS MAP2K4 IRF2 RAD51B ALOX12B NKX2-1 CSF1R FLT4 PIK3C2G BRCA1 ALK SPOP SOX9 SMAD4 MERTK SUFU RANBP2 PIK3CB FLT1 CCN6 NFKBIA GALNT12 TAF1 IGF1R XRCC2 RAD51C IGF1 MTOR SDHA EMSY PRSS8 CYP17A1 FGF7 AURKA PRKDC PIK3CG

Column: pone.0231999.s011.xlsx-T7_Panel-Select_rearrangements
Caption: **S8 Table**  (XLSX)  Click here for additional data file
Genes (31): BCR NTRK1 ETV5 MSH2 ALK ROS1 NOTCH2 EWSR1 KMT2A RSPO2 BCL2 ETV1 BRAF KIT BRCA2 EGFR NTRK2 BRCA1 FGFR2 ETV6 ETV4 RARA PDGFRA MYB FGFR1 FGFR3 BRD4 RAF1 TMPRSS2 RET MYC

Column: pone.0231999.s011.xlsx-T5_Panel-Entire_coding_sequence
Caption: **S8 Table**  (XLSX)  Click here for additional data file
Genes (286): PTPN11 BRIP1 STK11 SUFU CDKN2C DOT1L FBXW7 CDK4 ATM NSD1 RAD51D KDR MYC LRP1B FLT4 FGFR3 PRSS8 PARP4 ASXL1 AMER1 ARFRP1 MAP3K13 MYCL TSC1 RAD52 ZNF217 BRCA2 CTNNA1 CCND2 RAD51 CTNNB1 IRS2 GATA1 ESR1 FANCA CDKN2A NFKBIA PNRC1 FAT3 ALOX12B IDH1 CHEK2 PRDM1 FGFR4 CDK12 PIK3R1 NFE2L2 CARD11 GATA2 HLA-A NTRK3 APCDD1 CBFB BTG1 CTCF ALK EZH2 CD79A BLM FANCM CCN6 SF3B1 EGFR RAD51B KLHL6 MUTYH PIK3C3 KRAS TENT5C BCL6 ADGRA2 ERBB2 BTK SMAD2 FLT3 ZNF703 PIK3C2G RET PDGFRA RAD54L CCND1 MITF KDM5A CIC MED12 RARA MYD88 KIT NRAS GSK3B SOCS1 NF2 IDH2 MLH1 MET RNF43 MAP2K2 NF1 FANCL REL ARID1A AR TNFRSF14 PARP3 XRCC3 TET2 AKT2 KEAP1 HRAS NUP93 SMARCA4 BAP1 PIK3R2 DDR2 GNAS EPHB1 IGF1 PALB2 APC BCOR NBN ERG CBL CUL4B CRKL ATR MCL1 JAK3 AKT1 FANCG DAXX GRIN2A EMSY CUL4A TIPARP MPL ERBB3 MEF2B BARD1 SYK RICTOR CRBN JAK2 RB1 GATA3 TNFAIP3 CREBBP PAX5 RUNX1T1 CDC73 FANCD2 PMS2 RAD51C IKBKE PIK3CA MTOR VHL MSH6 MYCN ARAF FGF14 TBX3 FANCC PPP2R1A LMO1 ATRX FGF3 GID4 RAF1 JUN KDM5C RPA1 CASP8 PRKAR1A XPO1 FGF23 AXL CRLF2 EPHA5 PAK5 CHEK1 MAP2K4 KDM6A FLT1 BRAF SMO CDH1 NPM1 EPHA3 BACH1 FGF12 ERBB4 CDKN1B TP53 BCL2 CSF1R ABL1 TRRAP PIK3CG MSH2 DNMT3A FGF6 AKT3 FGF7 SMAD4 IGF2 CCNE1 NKX2-1 TOP1 EP300 MDM4 SRC INHBA PARP1 CCND3 GNA13 CYP17A1 NCOR1 CD79B PDK1 BCL2L2 STAG2 KMT2A NOTCH4 FGFR2 FGF10 ARID2 FGFR1 GNAQ SMARCB1 CDKN2B PBRM1 JAK1 IKZF1 CHUK RPTOR FOXL2 TSC2 NTRK1 CDK6 FANCF BCORL1 SMARCD1 FANCI NTRK2 PRKDC CDK8 PTCH1 MEN1 AURKA TSHR SOX10 MRE11 NOTCH2 STAT4 FGF4 TGFBR2 SH2B3 WT1 IRF4 DIS3 BRCA1 CEBPA IGF1R NOTCH1 SOX2 HGF PARP2 IL7R RAD50 MAP2K1 PDGFRB NOTCH3 SETD2 GNA11 MAP3K1 PAK3 FANCE KAT6A SPEN PTEN RUNX1 FGF19 SPOP MDM2 AURKB

Column: pone.0231999.s011.xlsx-T5_Panel-Select_rearrangements
Caption: **S8 Table**  (XLSX)  Click here for additional data file
Genes (19): RET PDGFRA EWSR1 ETV5 RARA EGFR BCL2 BRAF KMT2A ETV4 BCR MYC NTRK1 RAF1 ROS1 ALK TMPRSS2 ETV1 ETV6

Column: pone.0231999.s010.xlsx-Sheet1-Gene
Caption: Fig 2A, S3 Table, S5–**S7**  Mutations enriched in ER- metastatic tumors relative to ER- local disease (primary tumors and local recurrences) as defined by IHC for samples with available IHC (n = 532).Corrected p-values were calculated by permuting the met/local status of samples 1000 times, reflecting the probability of observing a more significant enrichment by chance.(XLSX)  Click here for additional data file
Genes (48): ATM RAD52 ADGRA2 NOTCH4 EP300 BCORL1 TP53 PTEN LRP1B NOTCH2 KAT6A TET2 NOTCH1 KMT2A CCND1 ATRX NF1 FBXW7 PRKDC AKT3 AMER1 NBN FAT3 PRDM1 PARP1 APC CDKN1B CDKN2B CCNE1 DOT1L FGFR1 FGF4 ZNF703 FGF19 RB1 CDKN2A BRCA1 CDK12 CREBBP GATA3 PARP4 AR PIK3CA ERBB2 KDM5A FGF3 KMT2D NCOR1

Column: pone.0231999.s009.xlsx-Sheet1-Gene
Caption: **S6 Table**  Mutations enriched in ER+ metastatic tumors relative to ER+ local disease (primary tumors and local recurrences) as defined by IHC for samples with available IHC (n = 719).Corrected p-values were calculated by permuting the met/local status of samples 1000 times, reflecting the probability of observing a more significant enrichment by chance.(XLSX)  Click here for additional data file
Genes (46): ZNF703 KDM5A PARP4 CDKN2A AKT3 ERBB2 FGF3 CDC73 GNAS ERBB3 MED12 STAG2 GNA13 TRRAP PIK3C2G CDH1 PARP1 CHEK2 PRDM1 ATM TP53 PTEN ATRX FGFR1 TSC2 PALB2 RUNX1T1 SPOP FGFR4 CDK12 CBFB ESR1 MCL1 ADGRA2 FGF19 IKBKE PRKDC FLT1 IGF1R NCOR1 GRIN2A CCND1 MAP2K4 AKT1 FGF4 NOTCH1

Column: pone.0231999.s008.xlsx-Sheet1-Gene
Caption: Fig 2A, S3 Table, **S5**  Mutations enriched in metastatic tumors relative to local disease (primary tumors and local recurrences) after filtering out variants of unknown significance.Corrected p-values were calculated by permuting the met/local status of samples 1000 times, reflecting the probability of observing a more significant enrichment by chance.(XLSX)  Click here for additional data file
Genes (50): MUTYH ARID2 MAP3K1 NOTCH3 CDKN1B GATA3 CTNNA1 SETD2 CDKN2A ERBB3 PTCH1 RB1 PIK3R1 SMARCA4 SPEN PIK3CA PBRM1 DNMT3A FBXW7 BRCA1 KDM5C KMT2D BAP1 RUNX1 FANCA TBX3 ASXL1 FGFR2 ERBB2 SMAD4 TP53 ARID1A STK11 EGFR PTEN PALB2 KRAS ATR CHEK2 SF3B1 CASP8 MAP2K4 NCOR1 CDH1 ATM ESR1 NF1 BRCA2 STAG2 NOTCH4

Column: pone.0231999.s006.xlsx-Sheet1-Gene
Caption: Fig 2A, **S3 Table**  Alterations enriched in metastatic tumors relative to local disease (primary tumors and local recurrences).Corrected p-values were calculated by permuting the met/local status of samples 1000 times, reflecting the probability of observing a more significant enrichment by chance.(XLSX)  Click here for additional data file
Genes (48): FGF4 KRAS FGF19 FGFR1 AKT3 FOXL2 NBN PALB2 MCL1 XPO1 FGF3 FGF10 NKX2-1 MAP2K4 IKZF1 BAP1 FGF14 KDM5A JAK3 CDKN1B SMARCA4 EZH2 RAD52 JUN CARD11 PTEN ASXL1 TSC1 NOTCH2 ARID2 KEAP1 NTRK2 ESR1 RUNX1 BRCA1 GRIN2A APCDD1 CRBN RICTOR EPHB1 GATA3 DAXX TOP1 INHBA CTCF JAK1 PMS2 CCN6
